Paper: PMC10825564 (part 1 of 2)
Source: Rummagene, which extracts columns of genes from supplementary tables. Genes are given as human symbols even where the study used another organism, and not in the table's order.

Column: main.nxml-Table_1-Gene_name
Genes (63): ADAMDEC1, AEBP1, ANGPTL6, ANXA3, ASPN, BGN, C17orf58, CD109, CHAD, CLEC3B, COL12A1, COL18A1, COL1A2, COL21A1, DPT, FCN3, FGA, FGL2, FRZB, FST, GAS6, HABP2, HPX, IGF2, INHBE, KNG1, LPA, LUM, MATN2, MEGF6, MFAP4, MFGE8, MGP, MXRA5, NTN1, OGN, OMD, P4HA1, PCSK6, PDGFA, PF4, PLXNC1, PODN, PPBP, PRELP, PRG4, S100A9, SEMA3B, SEMA3C, SERPINA10, SNED1, SOD3, SPON1, SPP1, ST14, TGFB2, THSD4, TIMP1, TINAGL1, TNFSF13B, VCAN, VTN, VWA5A

Column: mmc1.pdf-2-Genes_Peptides
Genes (52): ACP2, AMPD3, APCS, APOC2, APOC3, ATP6V1D, BCAT1, CEMIP, CHAD, CHM, CNDP2, COX6C, ERO1A, ETF1, F10, F2, F7, F9, FBP1, FST, GALM, GSDME, IGF2, IGFBP3, ITGAX, KNG1, LAMP2, LRRC25, MGLL, MGP, MMP7, MPI, NAGK, NPL, NRP2, OPLAH, PGK1, PLD3, PLOD2, PLTP, PREP, PROC, PROZ, PTPRE, SDSL, SERPINA10, SPP1, SPP2, TYMP, UPP1, VAC14, VAT1

Column: mmc1.pdf-3-Genes_Peptides
Genes (60): AHSG, APOC1, APOC4, ARHGAP4, ARR3, ATP2C1, ATP5ME, ATP6V1A, ATP6V1H, B4GALT1, BLVRA, CD4, CFHR5, COLGALT1, CRIP1, CSK, CTSB, CYRIB, DPYD, FABP5, FBLIM1, FNTB, GAPVD1, HK3, HSD17B11, HSD17B4, HSPB1, ICAM1, IL1RAP, IL4I1, ITGB2, KYNU, LIMS4, ME2, MUSTN1, MXRA7, NAMPT, NCKAP1L, NPC1, PARVG, PCSK6, PDXK, PGD, PLA2G7, PON1, PRG4, PSMA5, PSMD6, RAP1GDS1, RENBP, SHTN1, SLC25A19, SMS, SNED1, SOAT1, SOD3, ST14, VCAN, VTN, VWA5A

Column: mmc1.pdf-4-Genes_Peptides
Genes (61): ACOT13, ACSL1, ACTA2, ADIRF, ARPC2, ARPC4, ATP5PD, C2CD2, C5AR1, CAVIN1, CD109, CD36, CD84, CLTB, COL18A1, COL5A2, COX6B1, CRYAB, CTSD, CYP27A1, DUSP3, EIF4A1, EML4, FGB, FGL2, FHL1, GAS6, GET3, GLUL, GNA11, GNG12, GPLD1, GRPEL1, GSTO1, H4C1, IGFBP5, INHBE, ITGAM, LGALS9, LMNA, MAMDC2, MAP2K1, MFGE8, NID1, PAK2, PGK2, PLXNC1, POLR2H, PON3, PPCS, PRCP, RABGGTA, SLC2A5, SLPI, ST13, TARS1, THSD4, UBA6, VIM, VPS35, XPNPEP1

Column: mmc1.pdf-5-Genes_Peptides
Genes (59): ADSL, AHCY, ALOX5AP, APBB1IP, ATP6V1B2, ATP6V1C1, BROX, C3, CAND1, CD9, CLEC3B, COL1A2, COL5A3, CSTB, DPP7, DPP9, DRG1, ECPAS, EHD2, ERP29, ERP44, FCGBP, FGA, FRYL, GLRX3, GSN, H1-2, HABP2, HPX, HSPB6, IGF1, IGF2R, IGFBP1, IL18, KPNB1, LAP3, LRRC57, NARS1, NDUFA2, NEU1, NPEPPS, P2RX4, P4HA1, PF4, PGM3, PGP, PKM, PLIN2, PTPN6, SEMA3C, SGPL1, SLC27A1, SLC44A2, SORD, SUSD5, TIMM13, TNFSF13B, UAP1L1, VPS26A

Column: mmc1.pdf-6-Genes_Peptides
Genes (59): ACAN, ARL6IP5, ASPN, ATP6AP2, ATP6V1E1, C1QTNF7, CAB39, CAVIN3, CD34, COL1A1, CORO7, CR1, CTSA, CTSL, CXCL16, DBN1, DHRS7, EHHADH, EIF2B1, ELMO1, FGG, FTH1, GALK2, GLA, GNB4, H2AZ2, HP, HPRT1, IPO5, LAMTOR4, LIPA, MCAM, MMP9, MOB1B, MXRA5, MYO1G, NAPA, NLN, PBXIP1, PPP1R14A, PSMA7, PSMB3, RASA1, RBMX, RBP4, S100A6, SCARB2, SIRPA, SLC3A2, SLTM, SPTAN1, SRSF3, TAGLN2, TIGAR, TIMP1, TNFRSF11B, TREM2, TUBAL3, UROD

Column: mmc1.pdf-7-Genes_Peptides
Genes (60): ACAA1, AP5Z1, ARHGEF6, ARRB2, ATP6V0A1, CAD, CD59, CDH13, CNNM4, COL4A1, CTSH, DOCK2, DSTN, EFHD1, FCGR1A, FHL2, FRZB, GARS1, GART, GBP2, GCHFR, GPX1, GSTZ1, H1-3, HTT, IPO7, MEGF6, MFAP4, MYL9, MYO1C, NID2, NMI, NUCKS1, OSBPL8, PAM, PDGFA, PPBP, PRSS23, PSME3, PTMS, PTPN9, PYGL, RAB8B, RIC8A, RMDN3, RNASET2, RNPEP, RPS5, RXRA, SBSPON, SERPINE2, SIRT2, SLC25A4, SNX5, SPTBN1, STX3, SUB1, TBC1D2, TMEM109, WARS1

Column: mmc1.pdf-8-Genes_Peptides
Genes (57): ACOX1, ACTN2, ADA2, ADH1B, ALDOA, ANPEP, C1QTNF3, CAPG, CARD19, CAV1, CDIPT, CLIC1, COPB1, DLST, ELN, ETHE1, F5, FHL3, FUOM, GDAP2, GMPR, HDGF, HERC4, HNMT, ILF2, IQGAP2, ITGA1, ITGB3, KIF13B, KRT7, LAMA5, LIMA1, LMO7, LTF, LY96, LYPLAL1, MAP2, MAT2B, MYO1F, NAIP, NECAP2, NPR1, NTN1, OMD, PRKAR2A, PRPS2, PSAT1, RBBP7, SLC15A3, SPON1, TNS3, TOM1L2, TPPP, UACA, UCHL5, UEVLD, VCAM1

Column: mmc1.pdf-9-Genes_Peptides
Genes (61): ACADSB, AMBP, ARRB1, ATOX1, ATP5MG, ATP6AP1, AZGP1, BAG6, BCAM, BGN, CASP1, CASP6, CCL14, CDH1, CNBP, COG3, COL12A1, COL3A1, COL6A1, CPM, CSRP2, CYRIA, DMXL2, DOP1B, EDF1, ENO2, EVL, FERMT2, FUCA2, GAA, GC, GGACT, GNPTG, H1-0, INF2, LIMS1, LRRC40, LTBP4, LYZ, MANBA, MOB3A, NAA15, NCEH1, NIBAN2, NUDT2, PAFAH1B3, PDGFRB, PDIA6, PDLIM1, PDLIM2, PGM2L1, PTK2B, PTPRJ, RAP2B, RRAS, TINAGL1, TMED10, TNPO1, UBE2L6, USP14, YARS1

Column: mmc1.pdf-10-Genes_Peptides
Genes (61): ACE, AGRN, AKR1A1, APLP2, ARPIN, ARVCF, ATG7, BPI, C4B, CHST15, CNPY2, COMMD2, CST3, DHX29, DHX36, EEF2, ELP3, ENOPH1, FMNL1, FUCA1, GBA1, GDI2, GHDC, GPNMB, GSK3B, HK2, HSPH1, IKBKB, INTS11, IPO9, ISG15, KDELR1, LAMB2, LTBP1, MYL6, NCF2, NCF4, NIPSNAP3A, NIT2, PGLYRP1, PI4K2A, PIGR, PIK3CA, PLOD1, PSMD2, PTPN1, PYCARD, RBM3, RPS19, S100A9, SCRN3, SEC61A1, SIL1, SMPD1, SOD2, SOST, SRP14, TIMM8A, TKFC, TMSB4X, TNFAIP2

Column: mmc1.pdf-11-Genes
Genes (61): ACP5, ALOX5, ANXA3, ARCN1, ARF6, ARPC1A, BCAR1, BID, BPIFB1, CCDC22, CFB, COL6A3, COMMD5, COPS5, COPZ1, COQ8A, DCPH1, DNAJA2, DPP3, EEF1B2, EFL1, EIF2B2, ENPP1, FBLN7, FGFR1, GNPDA1, GSR, HAPLN3, HP1BP3, HSPG2, ISYNA1, ITGA2B, LPA, M6PR, MGST1, NDUFC2, OLFM4, PAF1, PC, PLCG2, PTMA, RAB4A, RPS29, SCPEP1, SDCBP, SEPTIN7, SF3B6, SHMT2, SSR1, SUN1, SYNM, TBCE, TF, TGFB1I1, TMPPE, TPM2, TPPP3, TRIM32, UGGT1, VDAC1, VPS35L

Column: mmc1.pdf-12-Genes_Peptides
Genes (59): ABCA1, ACO1, AEBP1, AK4, ANO1, AP1G2, ARMC8, ATP6V0D2, BANF1, BAZ1A, C6, CARS1, CERT1, COL21A1, COL6A2, COPA, CORO1C, COXFA4L3, DBNL, DCD, FBLN1, FER, GCA, GFM1, GHITM, HSPA13, IGFBP2, IMMT, IPO13, JAM3, LMCD1, LONP1, MMP8, MPDU1, MRPL38, MSN, MVD, NUCB2, OTUB1, PFKL, PLEKHA2, PMVK, PSMC5, PSMD1, PSMD12, PTPRG, RAB18, RHOB, RNASE4, RTCA, SGCD, TLR2, TMED9, USP15, VPS26C, VPS29, VWA1, WDR91, XPOT

Column: mmc1.pdf-13-Genes_Peptides
Genes (60): ADAMDEC1, ADISSP, ADK, ADSS2, APOM, ARF4, ARL8A, ATIC, ATP2B4, C17orf58, CD74, CD99, CMAS, CMPK1, COG7, COL14A1, COPG1, COPS6, CPT1A, CSRP1, DHRS11, DIPK2A, DUSP23, EFTUD2, EXT2, FTL, GOLPH3, IDE, IFI16, JCHAIN, LACC1, LOC102724023, LY75, MAT2A, MSRB3, MTARC2, MTMR14, MYADM, NAA50, OGN, PDXP, PEX11B, PIGK, PLA2G15, PLA2G4A, PRG2, PSMA3, RARS1, RPS27A, SEMA3B, SERPINB6, SNTB2, SYDE1, TALDO1, TCIRG1, TNS2, TPCN1, UBE3A, VWF, XPO1

Column: mmc1.pdf-14-Genes
Genes (61): ACSL4, ALDH3A2, APOA1, APOA5, APOE, APP, B3GNT7, CALD1, CARM1, CASQ2, CHI3L1, CHMP6, COL4A2, COL5A1, CSDE1, CTTN, CUL1, CYFIP1, DAB2, DERA, DOCK7, DPT, ESAM, FPGT, GCLC, GNAQ, GNAS, GP1BB, GSS, H1-10, IARS1, ITGB1, LTBP3, MROH1, MRPS23, NPTN, NRP1, NSDHL, NUCLEOLIN, PARP4, PCSK9, PDLIM3, PFN2, PGLS, PLOD3, PPP6R3, PSMC3, PSMD5, PSMG3, RALY, RIN3, RPSA, S100A4, SHMT1, TCP1, TM9SF2, TSLIG3B, TUBB3, VAMP3, VPS16, WDR37

Column: mmc1.pdf-15-Genes
Genes (61): AKR1B1, ALG2, ANAPC5, ANG, ANKH, AP3D1, APEH, ATP13A1, CACYBP, CCN3, CD14, CD63, CISD2, CNN1, COX4I1, CSF1R, CTBS, DDAH1, DLGAP5, ELMO2, ELOB, EMILIN2, F13A1, FKBP3, FMNL3, GLB1, GMFG, GOLIM4, HIBADH, HTRA2, ICAM3, IMPDH1, LLGL1, LOXL1, LRCH4, LSM14A, MAN2A2, NME3, PCK2, PIN1, PIP4K2A, PLS3, PPT1, PROS1, PSMC4, PTPRC, QSOX1, RANBP9, RIPK1, RMDN1, RPL15, RPLP1, SNRPB2, TMBIM1, TUBB8, TWF2, UGP2, USP11, VCL, VPS13C, XRCC6

Column: mmc1.pdf-16-Genes_Peptides
Genes (58): A1BG, ABR, ACTR3, ARHGAP18, ARL1, ARMCX3, ATP6V1G1, CCDC25, CCT5, CCT6A, CFHR2, CHST14, CLU, CPB2, CPOX, DDX6, DENND4C, DYSF, EIF2S1, EIF2S3, EIF3K, EPB41L3, FAM114A2, FAP, GM2A, GPS1, HLA-DRB4, IGFBP4, ITFG1, ITGA4, ITIH4, LIMS2, MATN2, MINPP1, MON2, MYG1, MYH9, NCKAP1, OAS2, ORM2, OTULIN, PILRA, PLXND1, PREX1, RBM17, RPS13, SAMD9, SCUBE3, SGCB, SMYD5, SPARCL1, SRPX, SYK, TES, TFPI, TGFB1, TRA2B, WDR45B

Column: mmc1.pdf-17-Genes_Peptides
Genes (61): ACSL3, ADPRS, AK2, ALDH1A1, ALDH9A1, AP1M1, APOA2, APOD, ART4, B3GALT6, CLSTN1, CPSF1, DARS1, DMD, FBXO3, GBE1, GIMAP1, GSDMD, HEATR5A, HSP90AB1, HYOU1, IDH2, ITM2B, KPNA3, LAMC1, LIMCH1, LRCH1, LTA4H, LUM, MAN1B1, MAP1B, MXRA8, MYH11, MYO9B, MYOF, NBEAL1, NOMO2, PALLD, PDE6D, PDGFC, PDLIM4, PGLYRP2, PIK3CD, POLR2M, PPL, PSMD11, RAB3GAP2, RABGGTB, RPL31, RPP30, RTN1, SCCPDH, SKIC3, SLK, STXBP2, SUCLG2, TBC1D9B, TMED5, TPM4, UBR4, VPS45

Column: mmc1.pdf-18-Genes_Peptides
Genes (61): AASDHPPT, ALB, ANKFY1, ASAH1, ATAD1, BLVRB, BTAF1, CCDC80, CCN1, CHGA, CNOT1, COPS2, COPS7B, CTPS2, CYBB, DBT, DENR, DOCK8, DPP4, EIF2B3, EML1, ERH, FAH, FBN1, FCSK, GALE, GMPR2, GNB2, GRN, HINT3, HNRNPA2B1, ITGA2, KPNA4, KRT9, LCN2, LETM1, LILRB5, LSM12, MICAL1, MPRIP, MYL1, NCSTN, PABPC4, PIGN, PIK3CG, QARS1, RETREG3, RNF123, RUVBL2, S100A13, SCG2, SELENOP, SERPINA1, SNRPA, SQSTM1, TAB1, TFRC, TRIP6, TXNRD2, VTI1B, YLPM1

Column: mmc1.pdf-19-Genes_Peptides
Genes (60): ACP1, ACTN4, ALDH18A1, ALYREF, AP1B1, APMAP, ARAP1, ATE1, CASK, CASP8, CD151, CES1, CHI3L2, CHMP1B, CNOT9, CPSF3, CYFIP2, DAAM2, DCPS, DHX8, EIF3L, EPB41L2, FES, GDE1, GJA1, GNA13, GULP1, HEXA, HIP1, HMGB2, INPP5A, LASP1, LECT2, MATR3, MMRN1, MSH2, MST1, MYH10, MYH14, PGRMC1, PLEKHF2, PPM1B, PRKACA, PSMA2, REEP5, RPL7, RPS18, RRAGC, RUVBL1, S100A8, SAMHD1, SDC2, SDF4, SLC14A1, SLC25A3, SLC40A1, SRP54, TPM1, TTC39B, VPS33A

Column: mmc1.pdf-20-Genes_Peptides
Genes (57): ABCB9, ABI3BP, AKAP13, ARHGAP10, AZU1, CALM3, CBX1, CCT7, CD2AP, CETP, COL16A1, COMMD3, CPQ, CTNNA1, DNAJB11, DNAJC13, ENAH, FAU, FBXO7, FGF2, GLRX, HM13, HSD17B7, IDI1, ILK, IQGAP1, LCP1, LOXL4, LRRK2, LSM8, LTBP2, MECP2, MGAT1, MPO, MRGPRF, MSRA, NAA25, NCBP1, NDUFA13, NOTCH3, OSGEP, PODNL1, POLR2C, PRKAA1, PTPN11, RMDN2, RPL8, RWDD1, SWAP70, TJP2, TMEM43, TMSB10, UBAC1, UPF2, UTRN, VAV1, ZNF512

Column: mmc1.pdf-21-Genes_Peptides
Genes (59): ACLY, AGPS, ANO6, AP2M1, AP3M1, ATP5PF, BCL2L13, CAP2, CD46, DIS3, EIF4E, EIF4G1, EPHX1, ESYT2, FARP1, FLNA, GINM1, GNAI1, HARS2, HNRNPL, IDH3B, IRGQ, JAG1, LANCL1, LIMD1, PAMR1, PIK3R4, PLA2G2A, PLVAP, POLR2B, PPA2, PPP1R12A, PRPSAP1, PSMB4, PSMC2, PSMD8, PSME1, PYGM, RAB11B, RAB32, RPL19, SERPINE1, SLC4A2, SNX17, SRP68, SRSF7, STEAP4, TCN2, TIMM8B, TPRKB, TRAPPC4, TRPV2, UBTF, UFC1, WASHC3, WASHC4, WDFY4, WDR3, WWC3

Column: mmc1.pdf-22-Genes_Peptides
Genes (58): AAMDC, AASS, ABCB7, ABHD14B, ADAM9, ADAMTSL4, AFM, ANGPTL2, ARF5, BLMH, C8A, CD300A, COL11A1, COTL1, CSE1L, CTHRC1, CUL3, ECM2, EIF2D, ERLIN1, EXOC6B, FIG4, GMPS, H2BC4, HCK, HSPE1, JAK1, LCP2, LMF2, LRRC17, LRRFIP1, MAN1A1, MAPK14, MMS19, MPZL1, NEXN, NGLY1, NISCH, OAF, PAIP1, PAPSS2, PDLIM7, POR, RAB34, RASA2, RHEB, RNF213, RTN3, SEC23IP, SEPTIN4, SLC1A4, SORBS2, SULT1A1, TAGLN, TMT1A, VCP, VPS41, ZFYVE16

Column: mmc1.pdf-23-Genes_Peptides
Genes (61): ABHD10, ADA, AHNAK, ALDH3B1, ATL2, BCHE, CA5B, CACNA2D1, CGN, CIAPIN1, COL8A2, CPNE1, CYP2S1, DNM2, DPM1, DUT, ECHDC1, EFHD2, EMC4, FBLN2, FERMT3, FKBP1A, GALNT5, GRHPR, GZMA, HSD17B10, HSPD1, IGFALS, IHH, ITGA8, ITIH3, MAP2K2, MAP3K7, MICALL2, MYLK, NDUFS5, NKIRAS2, NUDT21, PDK1, PDS5B, PFAS, PLPP1, PTGES3, PTGS1, QKI, REXO2, ROR1, RPL21, RPL23A, RPL27A, SEC11A, SELENOF, SERPINC1, SERPINF2, SH3GL1, SKIC2, SLC4A7, SND1, STAT1, TTC21B, UBA7

Column: mmc1.pdf-24-Genes_Peptides
Genes (59): AGAP3, AGFG1, ALAS1, ARHGEF1, BUB3, C2CD5, CBR1, CD48, CENPV, CHMP4B, CMA1, CNN2, COMMD10, CUTA, DNASE1L3, EBNA1BP2, EIF3F, FARSB, GDF6, GNB1, GPD2, GSTM2, HABP4, HOOK3, HTRA3, ITSN2, LBR, LILRB4, LPXN, METAP2, MTHFD1L, NPNT, PAFAH1B2, PCCA, PDLIM5, PKN1, PNPLA6, PRDX1, PRELP, PSMD4, RAB21, RET, RNASE1, RNF31, RPS15, SNX7, STAT5B, SYNPO, TAPBP, TARDBP, TBCA, TBK1, TECR, TGFB2, UBE2L3, UFL1, UMPS, UQCRQ, YOD1

Column: mmc1.pdf-25-Genes_Peptides
Genes (57): ADO, AFG2B, AFG3L2, AMDHD2, ATP6V0D1, B2M, BCAP29, C11orf96, C7, CAMK1, CLTA, COPE, COXFA4L2, CSPG4, CTSK, DR1, FN1, FSTL1, GFPT1, GRIPAP1, H6PD, HMCN1, ITGA9, KIAA0930, LGALS1, LMNB2, LMOD1, LPP, MCFD2, MMP23B, MYL12B, NDUFS8, NHLRC2, NPLOC4, PARVA, PDE3A, PRTN3, PSMB1, PSMD14, PXDN, RAB35, RAB3IL1, RARRES2, SAMM50, SCAMP3, SETD7, SH3BGRL3, SLC2A1, SRSF5, STAT5A, TBXAS1, TIAL1, TLN2, TMX2, TSC22D4, TSLIG3A, ZC3HAV1

Column: mmc1.pdf-26-Genes_Peptides
Genes (60): ACOT7, APOB, ARHGAP45, BCAT2, BMP2K, BPHL, CALU, CCL18, CCT2, CCT4, CCT8, CDC42EP4, CENPF, CLINT1, COX5B, CRIP2, CRP, CUL5, DCTN4, DCXR, DDB1, DMXL1, DNPEP, EFNB1, EPX, F8A1, FAM91A1, GAP43, GCN1, GPC4, GPX4, GRK2, GSTK1, HMOX2, IMPA1, ITPR1, LAMB1, LMAN2, MBLAC2, MMP2, MPP1, MTM1, NRBP1, NT5E, OGA, PEF1, PTX3, RAC2, RPL26L1, RPL30, SCIN, SLC25A24, SLC30A1, STAM, SYNGR2, TBC1D15, TFG, TMX3, TSPO, WDR26

Column: mmc1.pdf-27-Genes_Peptides
Genes (57): ABCF1, ACACA, ADAR, AHSA1, ASAP1, ATP5F1B, C1orf198, CEACAM8, CHMP1A, CLPTM1, CNOT12, CPA3, DDOST, EML2, GGCT, GMIP, HS1BP3, HUWE1, ITGA10, JUP, KEL, KIAA1671, LANCL2, MICOS13, MIF4GD, MRPS34, MYD88, MYOZ1, NDUFB4, NEDD4, NOLC1, NPM1, NSF, PDIA5, PGAM5, PPP4R3A, PRKCD, PRPF4, RNASE6, RPS6KA3, RRAD, SEC22A, SEMA4B, SERPINF1, SLC25A20, SRP9, SSR4, SYNCRIP, TAX1BP3, TGOLN2, TRIM56, TWF1, WASHC2A, WDR81, XPO7, YWHAZ, ZW10

Column: mmc1.pdf-28-Genes_Peptides
Genes (60): ABLIM2, ACSS1, ADAMTSL3, ANK3, AOC3, APOBR, ARHGEF17, ARSA, B3GALNT1, C1QBP, CCS, CPNE4, DCK, DCUN1D1, DECR2, DNAJC9, EIF4B, ELANE, EPM2A, FBLN5, FHL5, FKBP15, FLOT2, GAMT, HAPLN1, HMGA1, HSPA1B, L3HYPDH, LAMTOR3, LOXL2, MAGT1, MARCO, MCM7, MIF, MRPS2, NDRG1, NEK9, NFKB2, NIF3L1, NMT1, ODR4, OLFML3, OTUD6B, PCNP, PHKA1, PLEKHM2, PLSCR4, PLXNB1, PSMD13, PTP4A1, RPL28, SNX8, SRI, TEX10, THEMIS2, TTR, UBA1, VPS50, WDR13, WNK1

Column: mmc1.pdf-29-Genes_Peptides
Genes (58): AARSD1, ACTN1, ACTR1A, ADD2, AGTRAP, AKR1C2, ANO10, BAG3, CSNK1E, DCTN3, DIABLO, DNAJB1, EMC7, ENPEP, FABP4, FCGRT, GGCX, GGT5, GIMAP4, GSTP1, HEPH, HTATIP2, HYI, IMPDH2, ITCH, ITIH1, KLKB1, LGALS3, MAP4, MAPRE2, MTDH, NDUFS7, NHLRC3, PCDH7, PLA1A, PPP1R12C, PPP1R21, PPP4R1, PRAF2, PRUNE1, PTPRA, PVR, PYGB, PYM1, RAB7A, RPS28, RSL1D1, SCYL2, SELENOM, SERPINB1, SLIRP, SSPN, SVEP1, TLN1, TTC7B, USP39, USP5, ZNF428

Column: mmc1.pdf-30-Genes_Peptides
Genes (61): ABCC4, AFDN, ANTXR2, ARHGAP25, ATP5MF, BOLA2, BPIFA1, BTD, CBR4, COL11A2, CRKL, DDI2, DIAPH1, DMTN, DNAH7, DOCK10, DPM3, EPS8, ERAP1, ESYT1, FAHD1, FAM180A, FLAD1, FLII, FUNDC2, GLTP, GMPPA, HBM, HSPA9, HSPBP1, KLC2, LBP, MYO1D, NADSYN1, NAGLU, NAP1L1, NT5DC1, NUP160, OLFML2B, PANK4, PAPSS1, PLAU, PPIA, PPM1A, PSME2, PTPN23, RAB1A, RAB31, RPL35, RPS3A, RPS6KA1, SDK1, SERPINB10, TOR4A, TSPAN15, TTC1, UBE3B, UNC13D, VPS11, VPS36, ZG16

Column: mmc1.pdf-31-Genes_Peptides
Genes (61): ABCD1, ACO2, ACTB, ANXA6, AP1G1, APRT, BCLAF1, BIN1, C1S, C8G, CAMK1D, CELF2, CHERP, CLIC4, COPB2, CRYBG1, EIF4H, ENPP4, FASN, FCGR2C, FILIP1L, FYCO1, GALNT2, GCDH, GEM, GOSR1, HADHA, KIF13A, LGMN, MACROH2A1, MAPKAPK2, MBD2, MBNL1, MRPL46, NANS, NOP9, NUP54, OXCT1, PARP1, PDHA1, PHB1, PIK3C3, PLBD2, PLEKHO2, PTGR2, RALB, RBP1, RHAG, RPS16, RSU1, SCAMP1, SEPTIN8, SERPINA6, SLC16A3, SMARCB1, SNX18, TBC1D17, TMEM192, U2AF2, UFD1, WDR47

Column: mmc1.pdf-32-Genes_Peptides
Genes (59): ACOT1, ACY1, AKAP12, ANKRD44, ARHGAP9, ARL3, CASP3, CCAR2, CETN2, CHMP7, CHORDC1, COMT, CPSF7, CRIM1, CRTAC1, CTNNB1, DDX18, EMC1, ENO1, FAM3C, FKBP7, FNDC3B, GOLGA3, GP5, GYG1, HACL2, IAH1, INPP4B, ITGA3, LGALS8, MANF, MAPKAP1, NAT10, NSFL1C, NUP93, PEBP1, PLCD3, PPIP5K2, PURA, RAB10, RASGRP2, RNMT, RPL32, S100A16, SFRP4, SFXN3, SLC25A22, SMTN, SORBS3, SPG11, STK10, TERF2IP, TXNDC5, VAMP5, VNN1, VPS28, VPS33B, VPS37C, WIPI1

Column: mmc1.pdf-33-Genes_Peptides
Genes (60): ACSL5, ADAMTS1, ADD3, ADIPOQ, API5, ARHGAP35, ATG3, CANX, CAV2, CD209, CFAP20, CIRBP, COLEC10, COPS3, COPS4, CTTNBP2NL, DCN, DDTL, DDX46, DEF6, ERLIN2, ERMP1, FXR1, HAAO, HFE, HNRNPAB, HNRNPM, IPO4, IPO8, KIFBP, LDB3, MAN2C1, MMP14, MT1E, MYEF2, NEO1, NUBPL, NUDT3, PAICS, PGAM1, PODN, PRDX6, PRORP, PSMG1, RAB6A, RPA3, SDHA, SEC16A, SLMAP, SNX27, SOWAHC, STEAP3, SYNE1, TIMM44, TMT1B, UBA5, UBL5, VASP, VPS8, WDR11

Column: mmc1.pdf-34-Genes_Peptides
Genes (59): A4GALT, ACBD3, AIMP2, ANXA2, ARHGEF10L, ARMC1, CAPN1, CBX3, CDH2, CHID1, COG6, COPZ2, CORO1B, CRLF1, DYNC1I2, EMD, EPN1, EXTL2, FCHO2, FDPS, GCLM, HCLS1, HINT2, HSPA8, HSPB8, KCNMA1, LNPK, LYPLA2, MAP7D1, MMP12, MRI1, MYO1B, NCALD, NCK1, NDUFA11, NIPSNAP2, PDPR, PEBP4, PPOX, PRNP, PTDSS2, RABEP2, RPA1, RPL13, RPLP2, RPS6, SEC24C, SRSF2, SYNE2, TBCD, TMED1, TOR1AIP1, TRAPPC11, UAP1, UBE2O, UFM1, USP47, VPS25, WDR7

Column: mmc1.pdf-35-Genes_Peptides
Genes (60): ABCF2, ABLIM1, ADAM15, ADGRG6, APAF1, APOA4, BABAM2, BST2, C9, CDS2, CIB1, CLASP2, CNN3, COXFA4, CRK, DAP3, DHX9, FIS1, GOLGB1, GORASP2, HBZ, HGH1, HPCAL1, IDH1, IL1RN, IQSEC1, LRBA, LSM2, MAN2A1, MICU1, MTSS1, NOP56, NUP214, PA2G4, PIK3R1, PLCD1, PPID, PRDX4, PRKAA2, PRPSAP2, PSMF1, RELCH, RRM2B, SCP2, SLC2A3, SMOC2, SRPRA, STING1, TCEA1, TFCP2, THY1, TKT, TMEM126A, TNPO2, TRIOBP, TXLNA, UBQLN2, UBXN1, VPS13A, WDR82

Column: mmc1.pdf-36-Genes_Peptides
Genes (58): ACTA1, ADAM17, ADH5, AGTPBP1, ALDH7A1, ALDOC, ASMTL, C1QTNF1, CFHR1, CHPF, CHRD, CLIC2, CPVL, CYP20A1, EXOSC10, FSCN1, G3BP2, GAR1, GDF10, GLMN, HERC2, IFI35, IGFBP7, KARS1, KDELR2, MCEE, MRC1, MRE11, NDRG3, NDUFA6, NHS, NUP210, PARP9, PCOLCE2, PDCD6, PLG, PNN, PROCR, PTPMT1, RAB5C, RABGAP1L, RCN2, RERG, RPL29, SKP1, SRRM1, STIP1, STT3B, SUN2, SUSD2, TBC1D23, TOM1, TOR1A, TPRG1L, TRAP1, TTYH3, VAPA, WIPF1

Column: mmc1.pdf-37-Genes_Peptides
Genes (61): ABAT, ABCB10, ABRACL, ACAA2, ACTBL2, ANXA7, ARHGDIB, ATP11B, CALR, CC2D1B, CHCHD3, CHMP2A, CLC, CLPB, CPE, DAG1, DDB2, DDRGK1, DDX3Y, EML3, EPB41L1, FKBP5, FMOD, GP1BA, HDHD3, HEATR1, ICAM2, ITIH5, KANK1, LRPPRC, MAOB, MCTS1, MMAA, MNDA, MPEG1, MYBBP1A, NRIP2, OCIAD1, PACSIN2, PIGS, PKLR, PPP1CA, PRRC1, PTBP2, RALGAPB, RIGI, RPL18A, RRAGA, SEC31A, SHPK, SLC25A12, SLC27A4, SPART, SPR, ST3GAL6, STX8, TIPRL, TMEM87A, TNFRSF6B, UQCRC1, WFS1

Column: mmc1.pdf-38-Genes_Peptides
Genes (61): ACAD8, APOL2, BCS1L, CBL, CILP, CISD1, COL10A1, CUX1, CXCL12, DDAH2, DDX17, DNAJC10, DNM1L, DYNC1LI2, EIF2AK2, EIF2B5, EPS8L2, ETFA, FAF2, FGD4, FLNC, FNBP1, GGA1, GOLM2, GPC1, HECTD1, IL16, KCTD12, LAMA2, LGALSL, LIG3, MDP1, NFU1, NUP62, OVCA2, PABPN1, PALS2, PARP10, PIP, PIP4K2C, PPP2R1A, PSMB9, PTRHD1, RAB5A, RCN3, RNASE3, RPN2, SARS1, SEPTIN1, SERPIND1, SLC75A1, STAU1, TAP2, TCERG1, TMEM167A, TOP1, TUBGCP3, UBAP2L, VPS39, VTA1, YKT6

Column: mmc1.pdf-39-Genes_Peptides
Genes (61): ALDH1A2, ALG13, ARPC1B, BIN2, CD82, CDA, CDC42, CFI, CHKB, CHST3, COL15A1, CPNE8, CSF2RA, DGLUCY, DKK3, DTYMK, ELMOD2, ENG, EOGT, ERGIC3, ERO1B, FETUB, FIP1L1, GAK, GEMIN5, GLUD1, GPD1L, HDGFL2, IGFBP6, KIDINS220, KRTCAP2, LACTB2, LGI2, LSM3, LYPLA1, MTR, NAXE, NBEAL2, NSUN2, PABPC1, PBDC1, PPFIA1, RBM25, RFTN1, RPL22, RPS25, RPS9, SCFD1, SEPTIN11, SF3B3, SGCE, SLC26A2, SRRM2, SRSF6, STRIP1, TJP1, TRADD, TSG101, UBE2I, VPS18, VPS26B
